Paper: PMC10063309 (part 2 of 2)
Gene lists read by software from the paper's tables and supplementary files (Rummagene). Names were converted to human gene symbols, whatever the organism studied; row order is not kept.

Column: medi-102-e33384-s003.xlsx-targets-GeneCards
Genes (882): ABCA3, ABCB1, ABCC1, ABCC2, ABCC3, ABCG2, ABL1, ABRAXAS1, ACE, ACTA2, ACTB, ACTC1, ACVR1B, ACVRL1, ADA, ADAM12, ADRB2, AFP, AGER, AGT, AGTR1, AHR, AHRR, AIMP2, AKR1B10, AKR1C1, AKT1, AKT2, AKT3, ALB, ALDH1A1, ALDOA, ALK, ALOX5, AMACR, ANGPT1, ANGPT2, ANPEP, ANXA1, ANXA2, ANXA5, AOC3, AOPEP, APAF1, APC, APEX1, API5, AQP3, AR, ARAF, AREG, ARG1, ARID1A, ASCC1, ASCL1, ATM, ATP11A, AURKA, AURKB, AXIN2, AXL, B2M, BAD, BAG1, BAK1, BAP1, BARD1, BAX, BCL10, BCL2, BCL2L1, BCL2L11, BCL6, BECN1, BIRC2, BIRC3, BIRC5, BIRC7, BLACAT1, BLM, BMP2, BMP4, BMP6, BMPR1A, BMPR2, BPIFA1, BRAF, BRCA1, BRCA2, BRDT, BRIP1, BRS3, BSG, BTK, BTNL2, BUB1B, C11orf65, CA9, CACNA2D2, CADM1, CALB2, CALCA, CASP1, CASP10, CASP3, CASP7, CASP8, CASP9, CAV1, CBR4, CCK, CCKBR, CCL11, CCL17, CCL2, CCL3, CCL5, CCN1, CCN2, CCNA1, CCNA2, CCNB1, CCND1, CCND3, CCNE1, CCNE2, CCR5, CCR6, CCR7, CD22, CD24, CD274, CD34, CD36, CD4, CD40, CD44, CD63, CD8A, CD9, CDA, CDC25A, CDC25C, CDC42, CDC73, CDCP1, CDH1, CDH13, CDH2, CDK1, CDK12, CDK2, CDK4, CDK5, CDK6, CDKN1A, CDKN1B, CDKN2A, CDKN2B, CDKN2C, CDX2, CEACAM3, CEACAM5, CEACAM6, CEACAM7, CFLAR, CFTR, CHAT, CHEK1, CHEK2, CHGA, CHI3L1, CHRNA3, CHRNA5, CHRNB4, CHUK, CIMIP1, CLCA4, CLDN18, CLDN4, CLDN7, CLEC7A, CLPTM1L, CLU, COL18A1, COL1A1, COL4A2, COL4A3, COMT, COPA, COTL1, CP, CREB1, CREBBP, CRP, CSF2, CSF3, CT83, CTAG1B, CTHRC1, CTLA4, CTNNA1, CTNNB1, CTNND1, CTSB, CTSD, CTSL, CUL5, CXCL10, CXCL12, CXCL8, CXCR1, CXCR2, CXCR3, CXCR4, CYBB, CYCS, CYP1A1, CYP1A2, CYP1B1, CYP2A13, CYP2A6, CYP2D6, CYP2E1, CYP3A4, DAPK1, DCK, DCTN4, DDB2, DDR1, DDR2, DDX5, DHDH, DHFR, DIABLO, DICER1, DLEC1, DLK1, DMBT1, DMTF1, DNAH8, DNMT1, DNMT3A, DNMT3B, DPP9, DPYD, DPYSL5, DROSHA, DSP, DUSP1, DYNC2H1, E2F1, E2F2, E2F3, EDN1, EDNRA, EGF, EGFR, EGR1, EIF2AK2, EIF4E, ELANE, ELAVL4, ELN, EML4, ENG, ENO1, ENO2, EP300, EPAS1, EPB41L3, EPCAM, EPHA2, EPHA3, EPHA5, EPHA7, EPHB4, EPHX1, ERBB2, ERBB3, ERBB4, ERCC1, ERCC2, ERCC4, ERCC5, ERCC6, ESR1, ESR2, EXO1, EZH2, EZR, F2, F2RL3, F3, FAM13A, FANCC, FAS, FASLG, FASN, FBN1, FBXW7, FCGR2A, FGA, FGF1, FGF10, FGF2, FGF7, FGFR1, FGFR2, FGFR3, FGFR4, FH, FHIT, FLCN, FLNA, FLT1, FLT4, FN1, FOS, FOXA1, FOXF1, FOXJ1, FOXK2, FOXM1, FOXO3, FOXP1, FOXP3, FSCN1, FSTL1, GADD45A, GADD45B, GADD45G, GAPDH, GAST, GATA2, GATA3, GATA4, GATA6, GBA1, GCLC, GDF15, GGPS1, GJA1, GLI1, GLI2, GLI3, GNAS, GPC3, GPRC5A, GRB2, GREM1, GRP, GRPR, GSK3B, GSN, GSTM1, GSTM3, GSTP1, GSTT1, GUSB, H2AC18, HAVCR2, HDAC1, HDAC9, HDGF, HFE, HGF, HIF1A, HJURP, HK2, HLA-A, HLA-B, HLA-DPA1, HLA-DPB1, HLA-DQA1, HLA-DQB1, HLA-DRB1, HLA-G, HMGA2, HMGB1, HMOX1, HNF1B, HNRNPA2B1, HOPX, HOXB9, HPGD, HRAS, HSD17B1, HSF1, HSP90AA1, HSPA4, HSPA5, HSPA8, HSPB1, ICAM1, ICOSLG, ID1, IDH1, IDH2, IFI27, IFNA1, IFNAR1, IFNG, IGF1, IGF1R, IGF2, IGF2BP3, IGFBP3, IKBKB, IL10, IL13, IL15, IL17A, IL18, IL1A, IL1B, IL1R1, IL1RN, IL2, IL24, IL2RA, IL3, IL4, IL4R, IL5, IL6, IL6R, ILK, ING1, INHBA, INS, IREB2, IRF1, IRS1, ITGA11, ITGA2, ITGA2B, ITGA3, ITGA5, ITGA6, ITGAM, ITGAV, ITGB1, JAG1, JAK2, JAK3, JUN, JUP, KCNN4, KDM4C, KDR, KEAP1, KIF5B, KIT, KITLG, KLF2, KLF6, KLK3, KRAS, KRT14, KRT18, KRT19, KRT20, KRT5, KRT7, KRT8, LAMA4, LAMB3, LAMC1, LAMC2, LCN2, LEP, LGALS1, LGALS3, LMNA, LOX, LRP1B, LRRC56, LTBP4, LY6K, MAGEA1, MAGEA3, MAGEA4, MAP2K1, MAP2K2, MAP2K4, MAP3K2, MAP3K8, MAPK1, MAPK14, MAPK3, MAPK8, MARS1, MAX, MBL2, MCL1, MCM3, MDM2, MED12, MEN1, MET, MGMT, MIF, MINPP1, MITF, MKI67, MLH1, MLH3, MME, MMP1, MMP10, MMP12, MMP13, MMP14, MMP2, MMP3, MMP7, MMP9, MPO, MRE11, MSH2, MSH3, MSH6, MSLN, MSR1, MST1R, MTHFR, MTOR, MUC1, MUC16, MUC2, MUC4, MUC5AC, MUC5B, MUC6, MUTYH, MVP, MXRA5, MYB, MYC, MYCL, MYCN, MYD88, MYO18B, NAPSA, NAT1, NAT2, NBN, NCAM1, NCOR1, NDRG1, NEK8, NEU1, NF1, NFE2L2, NFIB, NFKB1, NFKBIA, NKX2-1, NMB, NMBR, NME1, NODAL, NOS2, NOS3, NOTCH1, NOTCH2, NOTCH3, NOVA1, NPRL2, NQO1, NRAS, NRG1, NRP1, NSD1, NTHL1, NTRK1, NTRK2, NTRK3, ODC1, OGG1, PALB2, PALLD, PARN, PARP1, PAX8, PCLAF, PCNA, PDCD1, PDCD4, PDGFA, PDGFB, PDGFRA, PDGFRB, PDPK1, PDPN, PEBP1, PECAM1, PGBD3, PGF, PGR, PIEZO2, PIK3CA, PIK3CB, PIK3CG, PIK3R1, PIK3R2, PIK3R3, PIP, PLAG1, PLAU, PLAUR, PLCG1, PLK1, PMS1, PMS2, POLD1, POLE, POLK, POMC, POSTN, POT1, POU5F1, PPARG, PPP2R1A, PPP2R1B, PRDM14, PRDX1, PRKAA1, PRKCA, PRKCB, PRKCI, PRKDC, PRKN, PROM1, PRTN3, PTCH1, PTEN, PTGER4, PTGES, PTGS2, PTHLH, PTK2, PTK2B, PTPN11, PTPN13, PTPRC, PTPRT, PXN, RAC1, RACK1, RAD50, RAD51, RAD51C, RAD51D, RAD54L, RAF1, RALBP1, RARA, RARB, RARS1, RASSF1, RASSF5, RB1, RB1CC1, RBM5, RBM6, RCVRN, RECK, RECQL, RELA, RET, RHOA, RHOB, RIOX1, RIOX2, RNF43, ROBO1, ROCK1, ROS1, RPS6KB1, RPSA, RRM1, RRM2, RSPO2, RTEL1, RUNX3, RXRA, RXRB, RXRG, RYR1, S100A1, S100A2, S100A4, S100A8, S100B, SAA1, SAT1, SCGB1A1, SCGB3A2, SCNN1A, SCNN1B, SCUBE3, SDHB, SDHC, SDHD, SEMA3B, SEMA3F, SERPINA1, SERPINA3, SERPINB3, SERPINB5, SERPINE1, SERPINH1, SETD2, SEZ6L2, SFTPA1, SFTPA2, SFTPB, SFTPC, SFTPD, SHC1, SHH, SIRT3, SIX1, SKP2, SLC11A1, SLC19A1, SLC26A9, SLC29A1, SLC2A1, SLC34A2, SLC67A1, SLC6A14, SLC9A3, SLFN11, SLMAP, SLPI, SMAD2, SMAD3, SMAD4, SMAD7, SMARCA4, SMARCB1, SMARCE1, SMPD1, SNAI1, SNAI2, SOCS3, SOD1, SOD2, SOD3, SOS1, SOX2, SOX30, SOX4, SOX9, SP1, SPARC, SPINK1, SPP1, SPRY2, SRC, SREBF1, SST, SSTR2, STAT1, STAT3, STAT6, STING1, STK11, STK36, STK4, STMN1, STN1, STRA6, STX1A, SUFU, SYP, TAP1, TBX4, TBX5, TCF21, TCF4, TCF7, TCIM, TEK, TERF1, TERT, TFAP2A, TFPI2, TG, TGFA, TGFB1, TGFB2, TGFBR1, TGFBR2, TGIF1, THBD, THBS1, THY1, TIMELESS, TIMP1, TIMP2, TIMP3, TK1, TKT, TLR1, TLR2, TLR4, TLR5, TLR9, TMEM127, TNF, TNFRSF10A, TNFRSF10B, TNFRSF10D, TNFRSF1A, TNFSF10, TOE1, TOP1, TOP2A, TP53, TP53BP2, TP63, TP73, TRAF1, TRAF2, TRAF3, TRAF4, TRAF6, TRIP13, TSC1, TSC2, TTK, TTN, TUBB, TUG1, TUSC1, TUSC2, TWIST1, TXN, TYMP, TYMS, U2AF1, UBA7, UCHL1, UGT1A1, USF2, USP8, VDAC1, VEGFA, VEGFC, VEGFD, VHL, VIM, VIP, WDR19, WIF1, WNT3, WNT4, WNT5A, WNT7B, WRAP53, WT1, WWOX, XIAP, XPA, XPC, XRCC1, XRCC2, XRCC3, XRCC5, XRCC6, YAP1, YBX1, YWHAE, YY1, ZEB1, ZFPM2, ZMYND10, ZNF793

Column: medi-102-e33384-s003.xlsx-targets-TCGA
Genes (2489): A1CF, A2ML1, ABCA12, ABCA3, ABCA4, ABCA8, ABCB4, ABCB6, ABCC11, ABCC2, ABCC3, ABCG8, ABI3BP, ACADL, ACHE, ACKR1, ACKR4, ACMSD, ACOT12, ACRV1, ACTL6B, ACTL8, ACTN2, ACTN3, ACVRL1, ACY3, ADAM12, ADAM18, ADAM2, ADAM28, ADAM7, ADAM8, ADAMDEC1, ADAMTS1, ADAMTS14, ADAMTS16, ADAMTS19, ADAMTS20, ADAMTS8, ADAMTSL3, ADCY8, ADCYAP1R1, ADGRB1, ADGRD2, ADGRE1, ADGRE3, ADGRF1, ADGRF4, ADGRG4, ADGRG7, ADH1B, ADH1C, ADH4, ADM2, ADRA1A, ADRB1, ADRB2, ADTRP, AFF3, AFP, AGBL1, AGER, AGMAT, AGMO, AGR2, AGRP, AGT, AGTR2, AGXT2, AHNAK2, AHSG, AIM2, AK4, AKAIN1, AKAP14, AKR1B10, AKR1B15, AKR1C1, AKR1C2, AKR1C3, AKR1C4, AKR1D1, AKR7A3, ALAS2, ALB, ALDH3B2, ALG1L2, ALKAL1, ALKAL2, ALOX15, ALOXE3, ALPI, ALPK2, ALX1, ALX3, AMBN, AMBP, AMELX, AMER3, ANGPT1, ANGPT4, ANGPTL1, ANGPTL3, ANGPTL5, ANGPTL7, ANKRD1, ANKRD18B, ANKRD22, ANKRD29, ANKRD30BL, ANKRD33, ANKRD34B, ANKRD34C, ANKRD36C, ANKRD40CL, ANKRD66, ANKRD7, ANKS4B, ANLN, ANO2, ANOS1, ANTXRL, ANXA10, ANXA13, ANXA8L1, AOC1, AOC3, APBA2, APCDD1L, APCS, APELA, APOA2, APOA4, APOB, APOBEC1, APOBEC3B, APOC3, APOF, AQP10, AQP12B, AQP4, AQP6, ARC, ARHGAP11A, ARHGAP31, ARHGAP36, ARHGAP40, ARHGAP6, ARHGEF15, ARHGEF26, ARHGEF39, ARL14, ARL9, ARMH2, ARSH, ARSL, ART4, ARTN, ASB11, ASCL1, ASF1B, ASIC5, ASPA, ASPHD1, ASPM, ASPNAT, ATCAY, ATOH1, ATOH7, ATP10B, ATP1A2, ATP1A3, ATP4A, ATP4B, ATP6V0A4, ATP6V1C2, AUNIP, AURKA, AURKB, AVPR1B, AWAT1, AWAT2, B3GALT5, B3GAT1, B3GNT3, B3GNT4, B3GNT6, B4GALNT1, B4GALNT2, B4GALNT4, BAIAP2L2, BANF2, BARHL2, BARX1, BARX2, BCAN, BCAS1, BCHE, BCL2L10, BCL2L15, BCO1, BDNF, BEAN1, BECN2, BEST3, BHLHA15, BHMT, BHMT2, BICDL1, BIK, BIRC5, BLACAT1, BLID, BLM, BMAL2, BMP8A, BMPER, BNIP5, BOLL, BPIFA1, BPIFA2, BPIFB2, BPIFB4, BPIFB6, BRDT, BRINP2, BRIP1, BRSK2, BTBD16, BTBD17, BTNL9, BUB1, BUB1B, C10orf67, C10orf71, C10orf90, C11orf86, C11orf97, C12orf42, C12orf56, C14orf132, C14orf39, C17orf78, C1QL1, C1QL2, C1QL4, C1QTNF6, C1QTNF7, C1orf105, C1orf87, C20orf141, C20orf202, C2CD4A, C2CD4D, C4BPB, C4orf54, C5orf34, C5orf46, C6orf141, C6orf15, C8A, C8B, C8orf74, CA10, CA3, CA4, CA5A, CA6, CA7, CA9, CABP7, CABYR, CACNA1B, CACNA1E, CACNA1I, CACNA1S, CACNA2D2, CACNG2, CACNG5, CACNG7, CAGE1, CALB1, CALCA, CALCB, CALCRL, CALML3, CALML5, CALML6, CALR3, CALY, CAMK2B, CAMK2N2, CAMP, CAPN14, CAPN5, CAPNS2, CAPSL, CAPZA3, CARD14, CARD18, CASKIN1, CASP14, CASQ2, CASR, CATSPERB, CATSPERD, CATSPERQ, CATSPERT, CAV1, CAV2, CAV3, CAVIN1, CAVIN2, CBARP, CBLC, CBLIF, CBLN1, CBX2, CBY2, CCBE1, CCDC141, CCDC150, CCDC154, CCDC166, CCDC169, CCDC169-SOHLH2, CCDC177, CCDC178, CCDC185, CCDC198, CCDC54, CCDC85A, CCKAR, CCKBR, CCL14, CCL23, CCL24, CCL25, CCM2L, CCN4, CCN5, CCNA2, CCNB1, CCNB2, CCNE1, CCNE2, CCNO, CCNP, CD101, CD177, CD300C, CD300LG, CD36, CD52, CD5L, CD93, CDA, CDC20, CDC20B, CDC25A, CDC25C, CDC45, CDC6, CDCA2, CDCA3, CDCA5, CDCA7, CDCA8, CDH12, CDH15, CDH17, CDH18, CDH19, CDH2, CDH3, CDH5, CDH7, CDHR2, CDHR5, CDK1, CDK5R2, CDKN2A, CDKN3, CDO1, CDT1, CDX2, CEACAM1, CEACAM18, CEACAM5, CEACAM7, CEACAM8, CEL, CELA2B, CELA3A, CELF3, CELF5, CELSR3, CEMIP, CENPA, CENPE, CENPF, CENPI, CENPK, CENPU, CEP55, CERS3, CFAP107, CFAP161, CFAP210, CFAP276, CFAP52, CFAP77, CFD, CFHR3, CFHR4, CFHR5, CFP, CGA, CGB3, CGB5, CGB8, CGNL1, CGREF1, CHAT, CHEK1, CHGB, CHODL, CHRDL1, CHRDL2, CHRM1, CHRM2, CHRNA2, CHRNA5, CHRNA9, CHRNB2, CHRNB4, CHRND, CHRNG, CHST4, CIDEC, CILP, CILP2, CIMAP1C, CIMIP1, CIP2A, CIT, CKAP2L, CKM, CKMT1A, CKMT1B, CLCA1, CLCA4, CLDN10, CLDN14, CLDN18, CLDN2, CLDN3, CLDN5, CLDN6, CLDN9, CLEC14A, CLEC1A, CLEC2A, CLEC2L, CLEC3A, CLEC3B, CLEC4M, CLIC5, CLPS, CLPSL1, CLPSL2, CLRN3, CLSPN, CLVS2, CLXN, CMTM2, CMTM5, CNBD1, CNFN, CNGA1, CNGA3, CNGB1, CNGB3, CNMD, CNPY1, CNTFR, CNTN6, CNTNAP2, CNTNAP4, CNTNAP5, COCH, COL10A1, COL11A1, COL11A2, COL17A1, COL1A1, COL22A1, COL24A1, COL25A1, COL2A1, COL3A1, COL5A1, COL5A2, COL6A6, COL7A1, COL9A1, COL9A2, COL9A3, COLEC10, COMP, CORO2B, COX4I2, COX6B2, COX7B2, COXFA4L3, CP, CPA5, CPB2, CPLX2, CPN1, CPNE4, CPNE7, CPS1, CPXM1, CRABP1, CRABP2, CRCT1, CREB3L3, CREG2, CRHR1, CRISP1, CRLF1, CRP, CRTAC1, CRYBA2, CRYGN, CSAG1, CSAG2, CSAG3, CSF3, CSRNP1, CST1, CST11, CST2, CST4, CSTL1, CT47B1, CT55, CT83, CTAG2, CTCFL, CTHRC1, CTNNA2, CTSV, CTXN3, CTXND1, CXCL14, CXCL2, CXCR1, CXCR2, CYP11B1, CYP1A2, CYP21A2, CYP24A1, CYP26A1, CYP27B1, CYP27C1, CYP2B6, CYP2C19, CYP2C9, CYP2D6, CYP2F1, CYP4B1, CYP4F11, CYP4F3, CYP4F8, CYYR1, DACH1, DAO, DAZL, DBNDD1, DBX1, DCAF12L1, DCAF12L2, DCAF4L2, DCAF8L1, DCAF8L2, DCC, DCST1, DCST2, DCSTAMP, DDIT4L, DDN, DDX4, DDX53, DEFA3, DEFA4, DEFA5, DEFA6, DEFB126, DEFB4A, DEFB4B, DEPDC1, DEPDC1B, DEPDC7, DERL3, DES, DGAT2L6, DGKI, DHRS2, DIO2, DIPK1C, DIRAS1, DISP3, DKK1, DKK2, DKK4, DLC1, DLGAP5, DLK1, DLL3, DLX1, DLX2, DLX3, DLX5, DLX6, DMBX1, DMRT1, DMRTA2, DMRTB1, DMRTC2, DNA2, DNAAF6, DNAH14, DNAJC12, DNAJC22, DNASE1L3, DNASE2B, DNMT3B, DOK5, DPEP2, DPP10, DPP6, DPPA2, DPPA5, DPYSL5, DQX1, DRC5, DRGX, DRP2, DSG3, DSG4, DSP, DSPP, DUOX1, DUOXA2, DUSP4, DUSP9, DYNAP, E2F2, E2F7, E2F8, ECE2, ECEL1, ECRG4, ECSCR, ECT2, EDDM3A, EDDM3B, EDN3, EDNRB, EEF1A2, EFCC1, EFNA2, EFNA3, EFNA4, EGF, EGLN3, EGR4, EIF4E1B, ELAPOR2, ELAVL2, ELOA2, ELOVL4, EMCN, EME1, EMP2, EMX1, EMX2, EN1, EN2, ENO3, ENPP3, ENTPD2, ENTPD8, ENTREP1, ENTREP2, EPAS1, EPHA10, EPHA5, EPHA6, EPHA8, EPHB2, EPHX3, EPHX4, EPN3, EPS8L3, EPYC, ERCC6L, EREG, ERFE, ERG, ERICH4, ERN2, ERO1A, ERVH48-1, ERVV-1, ERVV-2, ESCO2, ESPL1, ESPN, ESX1, ETNPPL, ETV4, EVX1, EVX2, EXD1, EXO1, EYS, EZH2, EZHIP, F11, F12, F13B, F2, F5, F7, FA2H, FABP4, FABP7, FADS6, FAM107A, FAM110D, FAM111B, FAM131C, FAM133A, FAM162B, FAM163A, FAM171A2, FAM177B, FAM178B, FAM180B, FAM216B, FAM25A, FAM9A, FAM9B, FAM9C, FANCD2OS, FANCI, FAP, FAT2, FBN2, FBXO32, FBXO43, FBXO47, FCGR3B, FCN3, FCRL4, FCRL5, FER1L6, FERMT1, FETUB, FEV, FEZ1, FEZF1, FFAR4, FGA, FGB, FGD5, FGF10, FGF11, FGF19, FGF20, FGF21, FGF3, FGF4, FGF5, FGFBP2, FGFR4, FGL1, FGR, FHL1, FHL2, FHL5, FIBIN, FMO2, FMR1NB, FNDC1, FNDC4, FNDC9, FOLR3, FOSB, FOXA3, FOXB1, FOXD1, FOXD3, FOXE1, FOXE3, FOXF1, FOXG1, FOXH1, FOXI1, FOXI3, FOXL2, FOXL2NB, FOXL3, FOXM1, FOXN4, FOXO6, FOXR2, FPR2, FREM3, FRG2, FRG2C, FRMD3, FRMD5, FRMPD3, FSD1, FSHB, FSIP2, FSTL4, FSTL5, FTCD, FTHL17, FUT2, FUT3, FUT6, FUT9, FXYD1, FZD9, G6PC1, G6PC2, GABBR2, GABRA3, GABRA5, GABRB1, GABRG2, GABRG3, GABRP, GABRQ, GABRR1, GABRR3, GAD1, GAGE1, GAGE12J, GAGE2A, GAL, GAL3ST2, GALNT14, GALNTL5, GALP, GALR2, GALR3, GAP43, GAREM2, GARIN1B, GAST, GBX1, GBX2, GC, GCG, GCGR, GCKR, GCLC, GCM1, GCNT3, GCOM1, GDA, GDAP1L1, GDF10, GDNF, GDPD2, GDPD4, GFAP, GFRA3, GFRA4, GFY, GGTLC3, GH2, GIMAP6, GIMAP8, GINS1, GINS2, GINS4, GIP, GJA10, GJA3, GJB2, GJB3, GJB4, GJB5, GJB6, GKN1, GLB1L3, GLDC, GLDN, GLIPR2, GLRA3, GLYATL1, GLYATL2, GLYATL3, GNAT3, GNG4, GNGT1, GNRH2, GNRHR, GOLGA7B, GOLM1, GP2, GP9, GPA33, GPC2, GPC3, GPD1, GPER1, GPIHBP1, GPM6A, GPR12, GPR146, GPR15LG, GPR19, GPR22, GPR26, GPR35, GPR37, GPR50, GPR52, GPR78, GPR87, GPRC6A, GPRIN1, GPT, GPT2, GPX2, GPX3, GREB1, GREB1L, GREM1, GRHL3, GRIA1, GRIA4, GRIK2, GRIK4, GRIN1, GRIN2D, GRK1, GRK5, GRM4, GSC, GSDMC, GSG1L, GSG1L2, GSTA3, GSTM5, GTSE1, GTSF1L, GUCA1A, GYG2, GYPE, H1-1, H1-3, H1-4, H1-5, H1-6, H2AC11, H2AC12, H2AC13, H2AC14, H2AC16, H2AC17, H2AC20, H2AC21, H2AC25, H2AC4, H2AC7, H2AC8, H2BC1, H2BC10, H2BC11, H2BC13, H2BC14, H2BC15, H2BC17, H2BC18, H2BC3, H2BC4, H2BC5, H2BC6, H2BC7, H2BC8, H2BC9, H2BW1, H3C1, H3C10, H3C11, H3C12, H3C13, H3C4, H3C7, H3C8, H3Y1, H4C1, H4C11, H4C12, H4C13, H4C14, H4C2, H4C3, H4C4, H4C5, H4C6, H4C8, HABP2, HAL, HAO1, HAS1, HAVCR1, HBA1, HBA2, HBB, HBD, HBE1, HBEGF, HBG2, HCAR1, HCN1, HCN2, HDGFL1, HECW1, HEG1, HELLS, HELT, HEMGN, HEPACAM2, HEPHL1, HES6, HES7, HGD, HGFAC, HHATL, HHIP, HHIPL2, HHLA1, HHLA2, HIGD1B, HJURP, HMGA1, HMGA2, HMGB3, HMMR, HMX1, HMX2, HNF1A, HNF4A, HNF4G, HOATZ, HORMAD1, HOXA1, HOXA10, HOXA11, HOXA13, HOXB1, HOXB13, HOXB7, HOXB8, HOXB9, HOXC10, HOXC11, HOXC12, HOXC13, HOXC6, HOXC8, HOXC9, HOXD11, HOXD12, HOXD13, HOXD4, HPCA, HPDL, HPSE2, HRG, HRH3, HROB, HS6ST2, HSD17B6, HSD3B1, HSD3B2, HSF2BP, HSPA12B, HSPB3, HSPB6, HTR1D, HTR1E, HTR2C, HTR3A, HTR3B, HTR3C, IAPP, IBSP, IFITM5, IFNE, IFNK, IFNL2, IFNL3, IGDCC3, IGF2, IGF2BP1, IGF2BP3, IGFBP1, IGFBP3, IGFBPL1, IGFL1, IGFL2, IGFL3, IGFL4, IGLL1, IGLL5, IGLON5, IGSF1, IGSF10, IGSF9, IL11, IL17A, IL17C, IL17REL, IL19, IL1RAPL2, IL20RB, IL22RA2, IL23A, IL31RA, IL33, IL33R, IL36A, IL36G, IL36R, IL36RN, IL37, IL5RA, IL6, INA, INAVA, INHA, INHBE, INMT, INS, INSL3, INSL4, INSL6, INSM1, INSRR, INSYN2A, IQANK1, IQCM, IQCN, IQGAP3, IQSEC3, IRX4, ISL1, ISM2, ISX, ITGA11, ITGA8, ITIH5, ITIH6, ITLN2, ITPKA, ITPRID1, IVL, JAKMIP3, JAM2, JCAD, JPH3, JPH4, JSRP1, KANK3, KBTBD12, KCNA10, KCNA4, KCNA5, KCNA7, KCNC2, KCND2, KCNE4, KCNG2, KCNH8, KCNIP1, KCNJ10, KCNJ13, KCNJ18, KCNJ4, KCNJ6, KCNK10, KCNK12, KCNK2, KCNK3, KCNK9, KCNN4, KCNQ2, KCNQ3, KCNQ5, KCNT2, KCNU1, KCNV1, KCP, KCTD4, KDELR3, KHDC1L, KIAA0408, KIAA1549L, KIF11, KIF14, KIF15, KIF18B, KIF1A, KIF20A, KIF23, KIF26B, KIF2C, KIF4A, KIF5A, KIFC1, KIRREL2, KISS1, KISS1R, KL, KLF4, KLHDC8A, KLK12, KLK13, KLK14, KLK15, KLK3, KLK6, KLK8, KLRF2, KNG1, KNL1, KNTC1, KPNA2, KPNA7, KPRP, KREMEN2, KRT14, KRT15, KRT16, KRT17, KRT20, KRT23, KRT3, KRT31, KRT33A, KRT33B, KRT34, KRT37, KRT38, KRT4, KRT40, KRT6A, KRT6B, KRT6C, KRT75, KRT78, KRT79, KRT80, KRT81, KRT83, KRT9, KRTAP2-3, KRTAP29-1, KRTAP3-1, KRTAP4-1, KRTAP5-1, LAD1, LAMP3, LARGE2, LBP, LBX2, LCE3D, LCN12, LCN15, LCN2, LCN6, LCN9, LCT, LDB2, LDLR, LEMD1, LGALS13, LGALS14, LGALS4, LGALS7B, LGI2, LGI3, LGR4, LGSN, LHB, LHCGR, LHFPL4, LHFPL5, LHX1, LHX2, LHX3, LHX5, LHX8, LIMS2, LIN28A, LIN28B, LIN7A, LINGO1, LIPF, LIPI, LIPK, LIPM, LIPN, LMX1B, LOC102723475, LOXHD1, LPL, LPO, LRFN2, LRRC14B, LRRC15, LRRC18, LRRC2, LRRC26, LRRC32, LRRC36, LRRC38, LRRC66, LRRC71, LRRIQ4, LRRN3, LRRTM1, LTBP4, LUZP4, LY6D, LY6K, LYPD1, LYPD3, LYPD4, LYPD6B, LYPD8, LYVE1, LYZL2, MAD2L1, MAEL, MAG, MAGEA1, MAGEA10, MAGEA11, MAGEA12, MAGEA2, MAGEA3, MAGEA4, MAGEA6, MAGEA8, MAGEA9, MAGEA9B, MAGEB1, MAGEB16, MAGEB17, MAGEB2, MAGEB6, MAGEC1, MAGEC2, MAGEC3, MAJIN, MAMDC2, MAP7D2, MARCHF11, MARCO, MASP1, MAST1, MB, MC2R, MC3R, MC4R, MC5R, MCCD1, MCEMP1, MCF2, MCHR1, MCHR2, MCIDAS, MCM10, MCM2, MCM4, MDGA2, MDK, MEGF10, MEI4, MEIOB, MEIOC, MEIOSIN, MELK, MELTF, MESP1, MESP2, MEX3A, MFAP3L, MFAP4, MFSD6L, MGAM2, MGAT3, MIA, MINAR1, MIOX, MIXL1, MKI67, MKRN3, MME, MMP1, MMP10, MMP11, MMP12, MMP13, MMP17, MMP20, MMP3, MMP7, MMP9, MMRN1, MMRN2, MND1, MNX1, MOGAT1, MOGAT2, MOGAT3, MORC1, MORN5, MPC1L, MPIG6B, MRC1, MRGPRX3, MROH2A, MROH6, MROH9, MS4A7, MSI1, MSR1, MSTN, MT1M, MTNR1A, MUC13, MUC16, MUC17, MUC2, MUC20, MUC21, MUC3A, MUC4, MUC5AC, MUC5B, MUC6, MUCL1, MUCL3, MYADML2, MYBL2, MYBPC1, MYBPH, MYCN, MYCT1, MYEOV, MYH2, MYH6, MYH7, MYO18B, MYO3B, MYO7A, MYOC, MYOD1, MYPN, MYT1, MYZAP, MZB1, NAA11, NALF2, NAT16, NBPF4, NBPF6, NCAN, NCAPG, NCAPH, NCCRP1, NCKAP5, NDC80, NDP, NDST4, NEB, NECAB1, NECAB2, NECTIN4, NEFH, NEFL, NEFM, NEIL3, NEK2, NELL1, NETO1, NEUROD1, NEUROD4, NEUROG2, NEUROG3, NGB, NGEF, NIM1K, NKAIN1, NKAIN2, NKAIN3, NKAIN4, NKPD1, NKX1-2, NKX2-2, NKX2-3, NKX2-4, NKX2-5, NKX3-2, NKX6-1, NKX6-3, NLRC4, NLRP11, NLRP13, NLRP5, NLRP7, NLRP8, NME1, NMNAT2, NMU, NMUR1, NNAT, NOTO, NOVA2, NOX5, NPAS3, NPC1L1, NPFFR2, NPPB, NPR1, NPSR1, NPTX1, NPTX2, NPW, NPY, NQO1, NR0B1, NR1I2, NR2E1, NR4A3, NR5A1, NRG3, NRK, NSG2, NT5C1A, NTM, NTMT2, NTS, NTSR1, NTSR2, NUF2, NUP210L, NUSAP1, NWD2, NXPE1, NXPH1, NXPH3, NXPH4, OBP2A, OCIAD2, ODAM, ODAPH, OGDHL, OGN, OIP5, OLFM4, OLIG3, OLR1, OMP, ONECUT1, ONECUT2, ONECUT3, OPRD1, OPRK1, OPRM1, OPTC, OR10G2, OR10H1, OR1F1, OR1J1, OR1J4, OR1N2, OR2B6, OR2W3, OR4A16, OR4C6, OR51B5, OR51E1, OR51E2, OR56A3, OR6K3, OR8A1, OR9A4, ORC1, ORC6, ORM2, OSCAR, OTC, OTOG, OTOR, OTOS, OTP, OTUD1, OTX1, OTX2, OVCH1, OVCH2, OVOL1, OXT, P2RY4, P2RY6, P3H4, P4HA3, PABPC1L, PABPC1L2A, PABPC1L2B, PACRG, PACSIN1, PADI1, PADI3, PADI4, PAEP, PAFAH1B3, PAGE1, PAGE2, PAGE2B, PAGE5, PAH, PANX2, PAQR9, PARPBP, PASD1, PATE2, PATE4, PAX2, PAX3, PAX7, PAX9, PBK, PCARE, PCDH15, PCDH8, PCDHA1, PCDHA9, PCK1, PCLAF, PCOLCE2, PCP4, PCSK1, PCSK1N, PCSK2, PDCL2, PDIA2, PDK4, PDX1, PDZD2, PEBP4, PECAM1, PERM1, PFKP, PGGHG, PGLYRP3, PGLYRP4, PHACTR1, PHGR1, PHLDA2, PHOX2A, PHOX2B, PHYHIPL, PI15, PI16, PI3, PIF1, PIK3C2G, PIMREG, PIP5K1B, PITX1, PITX2, PIWIL1, PIWIL3, PKHD1L1, PKIB, PKLR, PKMYT1, PKNOX2, PKP1, PLA2G1B, PLA2G2C, PLA2G2F, PLA2G4A, PLA2G4F, PLAAT1, PLAC1, PLAC9, PLAU, PLCZ1, PLD5, PLEK2, PLEKHN1, PLK1, PLK4, PLK5, PLOD2, PLPP2, PLPP4, PLPPR5, PLXNB3, PNCK, PNLIPRP3, PNMA3, PNMA5, PNMA6A, PNMA6E, PNMA6F, PNPLA5, PODNL1, PODXL2, POLE2, POLQ, POM121L2, POU2AF2, POU3F2, POU3F3, POU4F1, POU5F2, POU6F2, PPAT, PPEF1, PPFIA4, PPP1R14B, PPP1R14D, PPP1R17, PPP2R2C, PPP4R3C, PRAC1, PRAC2, PRAM1, PRAME, PRAP1, PRB1, PRB3, PRB4, PRC1, PRDM12, PRDM13, PRDM7, PRDM9, PRH2, PRKCG, PRKG2, PRLHR, PROC, PRODH2, PROKR1, PROM2, PRR11, PRR19, PRR20G, PRR32, PRR36, PRR4, PRR5-ARHGAP8, PRRX2, PRSS1, PRSS2, PRSS3, PRSS35, PRSS38, PRSS48, PRSS56, PRX, PSAT1, PSCA, PSG1, PSG11, PSG2, PSG3, PSG4, PSG5, PSG6, PSG7, PSG8, PSG9, PTCRA, PTGES, PTH2R, PTHLH, PTPN21, PTPN5, PTPRB, PTPRH, PTPRN, PTPRQ, PTPRZ1, PTTG1, PVALEF, PYCR1, PYDC1, QPCT, RAB26, RAB3B, RAC3, RAD51, RAD51AP1, RAD54L, RADIL, RAET1L, RAI2, RAMP1, RAMP2, RAMP3, RASAL1, RASGEF1A, RASGEF1C, RASGRF1, RASIP1, RAX, RBBP8NL, RBFOX1, RBM46, RBP2, RCOR2, RDM1, REC114, RECQL4, REDIC1, REEP6, REG1A, REG1B, REG3A, REG4, RET, RETN, RETNLB, RFLNA, RFPL4B, RFX6, RFX8, RGCC, RGR, RGS17, RGS20, RGS7, RGS9, RHBDL1, RHBDL2, RHBG, RHCE, RHCG, RHOV, RHOXF2, RHOXF2B, RIMBP2, RIMS2, RIPPLY2, RLN3, RMI2, RNASE10, RNASE7, RNF113B, RNF183, RNF186, RNF222, RNF225, RNFT2, ROBO4, RPE65, RPL39L, RPTN, RRM2, RS1, RSPH6A, RSPO1, RSPO2, RSPO4, RTBDN, RTKN2, RTL1, RTN4RL2, RTP1, RUFY4, RUMY2, RUMY3, RUMY4, RUNDC3A, RXFP1, RXFP2, RXRG, S100A2, S100A3, S100A7, S100A7A, S100P, S1PR1, SACK1A, SACK1B, SACK1C, SACK1D, SACK1F, SAGE1, SALL1, SALL3, SALL4, SAPCD2, SAXO5, SBK1, SBSN, SBSPON, SCARA5, SCG2, SCG3, SCG5, SCGB1A1, SCGB1D2, SCGB2A2, SCN3A, SCN4A, SCN4B, SCN7A, SCN8A, SCUBE1, SCUBE3, SEC14L3, SEC14L6, SEL1L2, SELE, SELENOV, SELP, SEMA3G, SEMA5A, SEMA6A, SEPTIN12, SEPTIN14, SERINC2, SERPINA11, SERPINA4, SERPINA5, SERPINA7, SERPINA9, SERPINB13, SERPINB3, SERPINB4, SERPINB5, SERPINB7, SERTM1, SEZ6, SFRP5, SFTPA1, SFTPA2, SFTPC, SFTPD, SGCG, SGK2, SGO1, SH2D3C, SH2D4B, SH2D5, SH3GL2, SH3GL3, SHCBP1, SHISA9, SHISAL2B, SHOC1, SHOX2, SI, SIGLEC11, SIM1, SIRPB1, SIRPD, SIX1, SIX2, SIX6, SKA1, SKA3, SKOR2, SLC13A5, SLC14A1, SLC14A2, SLC15A1, SLC15A5, SLC16A14, SLC16A8, SLC16A9, SLC17A2, SLC17A4, SLC17A9, SLC18A3, SLC19A3, SLC1A1, SLC1A6, SLC1A7, SLC22A11, SLC22A8, SLC24A2, SLC25A10, SLC25A21, SLC25A48, SLC26A4, SLC27A6, SLC28A1, SLC28A2, SLC29A4, SLC2A1, SLC2A2, SLC2A5, SLC30A10, SLC30A2, SLC35F3, SLC35F4, SLC38A11, SLC38A3, SLC38A4, SLC38A8, SLC39A5, SLC39A8, SLC44A5, SLC4A1, SLC5A12, SLC5A5, SLC5A9, SLC6A11, SLC6A13, SLC6A15, SLC6A17, SLC6A18, SLC6A3, SLC6A4, SLC7A10, SLC7A11, SLC7A3, SLC7A5, SLC7A9, SLC8A2, SLC9A2, SLC9A3, SLC9A4, SLCO1A2, SLCO1B1, SLCO1B3, SLCO1B3-SLCO1B7, SLCO5A1, SLCO6A1, SLIT2, SLIT3, SLITRK1, SLITRK2, SLURP1, SMAD6, SMC1B, SMCO2, SMIM24, SMIM31, SMIM32, SMIM45, SMKR1, SMOC1, SMPX, SNORC, SNTN, SNX31, SOHLH1, SOHLH2, SOSTDC1, SOX1, SOX11, SOX14, SOX17, SOX21, SOX3, SOX7, SP5, SP8, SP9, SPAAR, SPAG11A, SPAG11B, SPAG4, SPAG5, SPANXB1, SPANXC, SPANXD, SPATA16, SPATA21, SPATA31D1, SPATS1, SPC24, SPC25, SPDEF, SPDYC, SPIC, SPINK1, SPINK13, SPINK2, SPINK4, SPINK8, SPINT4, SPMAP2, SPMAP2L, SPMIP6, SPMIP9, SPN, SPOCK1, SPOCK2, SPP1, SPP2, SPRED3, SPRR1A, SPRR1B, SPRR2A, SPRR2D, SPRR2E, SPRR2F, SPRR2G, SPRR3, SPTB, SPTBN2, SPTSSB, SRARP, SRMS, SRPK3, SRPX2, SRRM3, SRSF12, SST, SSTR1, SSTR4, SSTR5, SSX1, SSX3, SSX5, ST18, ST6GALNAC1, ST6GALNAC5, ST8SIA2, ST8SIA6, STAC, STAC2, STAR, STARD8, STEAP1, STEAP1B, STIL, STK31, STK32A, STMN2, STOML3, STPG3, STPG4, STRA6, STRA8, STRC, STRIP2, STUM, STX11, STX1A, STXBP5L, STXBP6, STYK1, SUGCT, SULF1, SULT1C3, SULT1C4, SULT2A1, SULT4A1, SUN3, SVEP1, SVOP, SYN2, SYNDIG1L, SYNGR3, SYNGR4, SYNPO2L, SYNPR, SYT12, SYT13, SYT14, SYT15, SYT16, SYT2, SYT5, SYT6, SYT7, TAAR1, TAC1, TAC3, TAC4, TAF1L, TAF7L, TAL1, TAMALIN, TAS1R3, TAS2R13, TAS2R30, TAS2R38, TAS2R46, TAS2R50, TBC1D26, TBR1, TBX10, TBX15, TBX18, TBX20, TBX3, TBX4, TBXT, TCEAL2, TCF21, TCF24, TCN1, TDRD1, TDRD12, TDRD5, TEDC2, TEK, TEKT1, TEKT5, TENM1, TENT5B, TENT5D, TERT, TESC, TESMIN, TEX101, TEX11, TEX13B, TEX15, TEX19, TEX48, TEX55, TF, TFAP2A, TFAP2B, TFAP2D, TFF1, TFF2, TFF3, TFPI2, TFR2, TGFBR3, TGFBR3L, TGIF2LX, TGM1, TGM5, TH, THBD, THBS2, THBS4, THPO, THSD1, TICRR, TINAG, TK1, TLCD3B, TLE7, TLL2, TLX1, TLX2, TLX3, TM4SF20, TM4SF4, TM4SF5, TMCO2, TMEFF1, TMEM100, TMEM132A, TMEM132C, TMEM145, TMEM151B, TMEM156, TMEM171, TMEM179, TMEM184A, TMEM190, TMEM196, TMEM210, TMEM212, TMEM215, TMEM229A, TMEM238L, TMEM278, TMEM52, TMEM59L, TMEM63C, TMEM74, TMEM82, TMEM88, TMIGD1, TMPRSS11A, TMPRSS11D, TMPRSS11E, TMPRSS11F, TMPRSS15, TMPRSS4, TMPRSS6, TMT1B, TNFRSF18, TNFRSF21, TNFSF11, TNMD, TNNC1, TNNC2, TNNI3, TNNT1, TNR, TNS1, TNS4, TNXB, TONSL, TOP2A, TOX3, TPH2, TPPP3, TPTE, TPTE2, TPX2, TRHDE, TRIM10, TRIM15, TRIM17, TRIM31, TRIM40, TRIM43, TRIM48, TRIM49, TRIM54, TRIM58, TRIM67, TRIM72, TRIM9, TRIP13, TROAP, TRPA1, TRPC5, TRPM1, TRPM5, TRPM8, TSACC, TSBP1, TSHR, TSPAN8, TSPY1, TSPY2, TSPY3, TSPYL6, TTC29, TTK, TTLL8, TTR, TTYH1, TUBA3C, TUBA3E, TUBA4B, TUBAL3, TUBB1, TUBB2B, TUBB3, TUBB4A, TUBB8, TUNAR, TWIST1, UBE2C, UBE2QL1, UBE2T, UBE2U, UCHL1, UCN2, UCN3, UGT1A1, UGT1A10, UGT1A6, UGT1A7, UGT1A8, UGT2A3, UGT2B10, UGT2B11, UGT2B15, UGT2B28, UGT2B4, UGT3A1, UGT3A2, UGT8, UHRF1, UMOD, UMODL1, UNC13A, UNC13C, UNC45B, UNC5CL, UNC5D, UNC93A, UPK1A, UPK1B, UPK3A, UPK3B, USH1C, USH1G, USHBP1, VAX1, VCX, VCX3A, VEGFD, VEPH1, VGF, VGLL2, VIL1, VIPR1, VSIG1, VSIG4, VSTM2B, VSTM2L, VSX1, VSX2, VTCN1, VTN, VWC2, VWDE, VWF, WDR62, WDR72, WDR86, WDR87, WDR97, WFDC10B, WFDC3, WFDC5, WFIKKN2, WIF1, WNK2, WNT16, WNT3, WNT3A, WNT6, WWC2, XAGE1A, XAGE1B, XAGE5, XDH, XKR7, XKR9, XKRX, XRCC2, YBX2, ZBED2, ZBTB16, ZBTB8B, ZFP42, ZG16, ZG16B, ZIC1, ZIC2, ZIC3, ZIC4, ZIC5, ZMAT4, ZNF280A, ZNF556, ZNF560, ZNF648, ZNF679, ZNF695, ZNF716, ZNF722, ZNF723, ZNF729, ZP2, ZP3, ZPBP2, ZPLD1, ZWINT, ZYG11A
